Paper: PMC4719699
Source: Rummagene, which extracts columns of genes from supplementary tables. Genes are given as human symbols even where the study used another organism, and not in the table's order.

Column: 13073_2015_258_MOESM6_ESM.xlsx-Table_S3-Unnamed_8
Genes (238): AARS2 ABCC8 ABLIM1 ACCS ACRBP ADCY3 AGRP AKAP12 AMDHD2 AMOTL1 ANKLE1 ANKRD11 AP1G2 APRT AQP1 ARHGEF3 ARHGEF4 ARHGEF7 ARL4A ARLN ASIC2 ASIC4 ATP1A2 ATPAF1 AVP B3GALT4 B4GALNT1 BAIAP2 BCL11A BCL2 BCL2L10 BRD2 C10orf105 C10orf95 CALCB CAMK2A CAPS CARD11 CATSPERT CBX4 CCK CD300LG CD4 CDC20 CDC25B CHD3 CLCF1 CMTM3 CMYA5 COL19A1 CORIN CPNE9 CRIP3 CROCC CRYBB3 CSNK1E CYBA CYBC1 DCC DLG2 DLST DNAJA3 DNAJA4 DNALI1 DOCK8 DOK1 DPP10 DRC1 DSCAML1 DUSP22 DUSP6 DYNLT5 DYSF EFR3A EGR2 ELL2 ELOVL1 ELOVL3 ETS2 EYA1 FAM181B FAM220A FAM76A FBRSL1 FBXO47 FXYD1 FXYD7 GABBR1 GABRB1 GABRG1 GAL3ST4 GAPDHS GNMT GOLT1A GPR6 GPR85 GSTP1 GTF2A2 H1-7 H3C6 HAS3 HDAC9 HIVEP3 HLA-DOA HLA-DPA1 HLA-DQB1 HLA-E HMGA1 HOXA2 HOXA4 HOXA5 HPD HPS4 HSP90AA1 HSPB7 IER3 ING4 IRAG1 ITPRIP JAK3 KCNE1 KCNJ3 KCNN3 KIF25 KL KLF14 KLK7 KMT5B LDB3 LDHC LHX2 LIME1 LMF1 LRRTM1 LSP1 MADD MCMDC2 MFSD1 MGMT MINDY4 MKS1 MOV10L1 MPIG6B MSMB MSTN MTCH2 MTCL2 MXI1 NDUFA12 NEDD4L NIPAL4 NKAPL NKX2-5 NMBR NNAT NPR3 NR1H4 NTN1 OTX1 OXGR1 OXT PADI3 PARP12 PCDH12 PCDHGA12 PCDHGA6 PCDHGB1 PCDHGB4 PDZK1IP1 PEBP1 PHACTR3 PLA2R1 PLEKHB1 PNMT PPIL1 PPP2R2C PRDM1 PRR18 PRRT1 PSMA8 PSORS1C2 PTH2R PYROXD2 RAB4A RASL10A RCCD1 RGMA RNASE1 RPA2 RPS14 S1PR4 SCAND3 SIM2 SLC15A2 SLC44A2 SORBS2 SPTLC2 SSBP3 STRA6 SYNGR3 TACR3 TAP2 TAPBP TBX15 TCL1A TEX47 TGFB3 THY1 TIAM2 TMEM102 TMEM108 TMEM244 TMEM59L TMEM89 TNXB TP53I11 TRAM1L1 TRIM36 TSPYL5 TTLL6 TULP4 UBE2QL1 VARS2 VAX2 VSTM4 WDTC1 XAF1 ZFP42 ZHX3 ZIC1 ZIC4 ZNF154 ZNF177 ZNF385A ZNF418 ZNF681 ZNF784 ZNF814

Column: 13073_2015_258_MOESM6_ESM.xlsx-Table_S3-Unnamed_9
Genes (347): AARS2 ABCC8 ABLIM1 ACCS ACRBP ADCY3 AGAP1 AGPAT1 AGRP AKAP12 AKAP13 AMDHD2 AMOTL1 ANKLE1 AP1G2 APRT AQP1 ARHGEF10L ARHGEF3 ARHGEF4 ARHGEF7 ARL4A ARLN ARPP21 ASIC2 ATP1A2 ATP6V0C ATPAF1 AVP B3GALT4 B3GNT6 B4GALNT1 BAIAP2 BCL11A BCL2L10 BEND6 BLCAP BRD2 BTBD9 BTNL9 C6orf136 CALCB CAMK2A CAMTA1 CAPN10 CAPS CARD11 CATSPERT CBX4 CCDC163 CCK CCND2 CD300LG CD4 CDC20 CDC25B CDC42EP4 CDH18 CFAP276 CHD3 CHMP6 CLU CLUH CMTM3 CMYA5 CNOT12 COL19A1 COL6A6 CORIN CPA2 CPNE9 CRIP3 CROCC CRYBB3 CSNK1E CTNND2 CUX1 CUX2 CXXC5 CYBA CYBC1 DAGLB DCC DDX24 DIO3 DIP2C DLG2 DLST DNAJA4 DNALI1 DPP10 DRC1 DUSP22 DUSP6 DYNLT5 DYSF ECT2 EFR3A EGR2 ELAPOR1 ELL2 ELOVL1 ELOVL3 ERGIC1 ERI3 ERLIN2 ETS2 EXOSC1 EXPH5 EYA1 EZR F10 FAM181B FAM220A FAM76A FBXO47 FBXW8 FRMD4A FXYD1 FXYD7 GABBR1 GABRB1 GABRG1 GAL3ST4 GALK2 GAPDHS GDF6 GOLT1A GPR6 GPR85 GTF2A2 H1-7 H3C6 HAS3 HDAC9 HIVEP3 HLA-DOA HLA-DPB1 HLA-DQB1 HLA-DRB1 HLA-E HLTF HOXA4 HPD HPS4 HSP90AA1 IBA57 IER3 IFI27L1 ING4 IQSEC1 IRAG1 IRAK4 ISLR2 ITPRIP JAK3 KCNE1 KCNJ3 KCNN3 KDM4B KIAA0513 KIDINS220 KIF25 KL KLF14 KLF6 KLK7 KRT12 LDB3 LDHC LHX2 LIME1 LINGO3 LMF1 LOXL3 LRIG1 LRRIQ1 LSP1 MAD1L1 MADD MAN1C1 MCF2L MCMDC2 MDGA1 MEIS1 MFSD1 MGMT MICALL2 MKS1 MMACHC MOV10L1 MPIG6B MSI2 MTCL2 MXI1 MYCL NACC2 NAV2 NDUFA12 NEDD4L NEURL1 NIPAL4 NKAPL NKX2-5 NMBR NPAT NR1H3 NR1H4 NRG2 NTN1 NTNG1 OAZ1 OPCML OSR1 OTX1 OXGR1 OXT PADI3 PARP10 PARP12 PAX6 PCNT PEBP1 PHACTR3 PLA2R1 PLEC PLEKHB1 PLIN1 PNMT PNPLA7 POU6F2 PPP2R2C PRAME PRDM1 PRDM16 PRR18 PRRT1 PSMA8 PTH2R PTPRF PUS7L PYROXD2 RAB11FIP3 RAB4A RAD51C RAP1GAP RASL10A RASSF7 RBFOX1 RBFOX3 RCAN3 RCCD1 REN RGMA RIBC2 RIN2 RIPK4 RNASE1 RNF39 RNF5 RP1L1 RPL4 RPS18 RPTOR S1PR4 SAMD11 SCAND3 SDK1 SHANK2 SHE SIM2 SLC15A2 SLC2A5 SLC35B3 SLC43A2 SLC44A2 SMC1B SORBS2 SPTLC2 SSBP3 ST6GAL1 STMN1 STRA6 SYNGR3 TACR3 TAP1 TAP2 TAPBP TBX15 TCL1A TDRD10 TECPR1 TENT4A TERT TEX14 TIAM2 TMEM102 TMEM108 TMEM244 TMEM89 TNXB TP53I11 TRAM1 TRAM1L1 TRIM10 TRIM31 TRIM36 TRIM6 TRIM61 TRPM8 TSHR TSPAN19 TSPYL5 TSSK6 TTYH3 TULP4 UBE2QL1 UTRN UVSSA VAC14 VARS2 VAX2 VGLL4 VSTM4 WDTC1 WWOX XAF1 ZBTB17 ZC3H3 ZDHHC16 ZFHX3 ZFP42 ZFYVE21 ZHX3 ZIC1 ZNF154 ZNF382 ZNF385A ZNF418 ZNF423 ZNF529 ZNF559-ZNF177 ZNF681 ZNF771 ZNF784 ZNF804B ZNF814

Column: 13073_2015_258_MOESM6_ESM.xlsx-Table_S3-Unnamed_10
Genes (427): AARS2 ABCC4 ABCC8 ABCC9 ABLIM1 ACCS ACRBP ADCY3 AGAP1 AGPAT1 AGRP AKAP12 AKAP13 AMDHD2 AMOTL1 ANKLE1 ANKRD11 AP1G2 APRT AQP1 ARHGEF10L ARHGEF3 ARHGEF4 ARHGEF7 ARL4A ARLN ARPP21 ASIC2 ASIC4 ATF6B ATP1A2 ATP6V0C ATPAF1 AVP B3GALT4 B3GNT6 B4GALNT1 BAIAP2 BCL11A BCL2 BCL2L10 BEND6 BLCAP BNIP3 BRD2 BTBD9 BTNL9 C14orf180 C6orf136 CALCB CAMK2A CAMTA1 CAPN10 CAPS CARD11 CATSPERT CBX4 CBX5 CCDC163 CCK CCND2 CD300LG CD4 CDC20 CDC25B CDC42EP4 CDH18 CDH23 CFAP276 CHD3 CHMP6 CLCNKA CLU CLUH CMTM3 CMYA5 CNOT12 COL19A1 COL6A6 CORIN CPA2 CPNE9 CRIP3 CROCC CRYBB3 CSNK1E CTDP1 CTNNA2 CTNND2 CUX1 CUX2 CXXC5 CYBA CYBC1 DAGLB DCC DDX24 DIO3 DIP2C DLG2 DLST DNAJA3 DNAJA4 DNALI1 DPP10 DRC1 DSCAML1 DUSP22 DUSP6 DYNLT5 DYRK1A DYSF ECT2 EFR3A EGR2 EHBP1 ELAPOR1 ELL2 ELOVL1 ELOVL3 ENDOV ERGIC1 ERI3 ERLIN2 ETS2 EXOSC1 EXPH5 EYA1 EZR F10 FAM181B FAM220A FAM76A FBRSL1 FBXO47 FBXW8 FOXF1 FRMD4A FXYD1 FXYD4 FXYD7 GABBR1 GABRB1 GABRG1 GAL3ST4 GALK2 GALNS GAPDHS GDF6 GNMT GOLT1A GPATCH2L GPC2 GPR6 GPR85 GRID1 GSTP1 GTF2A2 H1-7 H3C6 HAS3 HDAC9 HIVEP3 HLA-DOA HLA-DPB1 HLA-DQB1 HLA-DRB1 HLA-E HLTF HMGA1 HOXA2 HOXA4 HPD HPS1 HPS4 HRNR HS6ST1 HSP90AA1 HSPB7 IBA57 IER3 IFI27L1 ING4 IQSEC1 IRAG1 IRAK4 ISLR2 ITPRIP JAK3 KBTBD12 KCNA5 KCNE1 KCNJ3 KCNN3 KDM4B KIAA0513 KIDINS220 KIF25 KL KLF14 KLF6 KLK7 KMT5B KRT12 LAMA1 LDB3 LDHC LHX2 LIME1 LINGO3 LMF1 LOXL3 LRIG1 LRRIQ1 LSP1 MAD1L1 MADD MAN1C1 MAP2K3 MC5R MCF2L MCMDC2 MDGA1 MEIS1 METRNL MFSD1 MGMT MICALL2 MINDY4 MKS1 MMACHC MOV10L1 MPIG6B MSI2 MSMB MSTN MTCH2 MTCL2 MVD MXI1 MYCL NACC2 NAV2 NDUFA12 NEDD4L NEURL1 NIPAL4 NKAPL NKX2-5 NMBR NPAT NPR3 NR1H3 NR1H4 NRG2 NRN1 NTN1 NTNG1 OAZ1 ONECUT1 OPCML OR13G1 OSR1 OTX1 OXGR1 OXT PADI3 PARP10 PARP12 PAX6 PCDH12 PCDHGA3 PCDHGA6 PCDHGA7 PCDHGB1 PCDHGB3 PCDHGB4 PCDHGB6 PCNT PDZK1IP1 PEBP1 PHACTR3 PLA2R1 PLEC PLEKHB1 PLIN1 PM20D2 PNMT PNPLA7 POU6F2 PPIL1 PPP2R2C PPT2 PRAME PRDM1 PRDM16 PROX1 PRR18 PRRT1 PSMA8 PSORS1C1 PTH2R PTPRF PUS7L PYROXD2 RAB11FIP3 RAB4A RAD51C RAP1GAP RASL10A RASSF7 RBFOX1 RBFOX3 RCAN3 RCCD1 REN RGMA RHOU RIBC2 RIN2 RIPK4 RNASE1 RNF39 RNF5 RP1L1 RPA2 RPL4 RPS14 RPS18 RPTOR S1PR4 SAMD11 SCAND3 SDK1 SHANK2 SHE SIM2 SLC15A2 SLC2A5 SLC35B3 SLC43A2 SLC44A2 SMC1B SORBS2 SPTLC2 SSBP3 ST6GAL1 STMN1 STRA6 SYNGR3 TACR3 TAP1 TAP2 TAPBP TBX15 TCL1A TDRD10 TECPR1 TENT4A TERT TEX14 TGFB3 TIAM2 TMEM102 TMEM108 TMEM237 TMEM244 TMEM59L TMEM89 TNK2 TNXB TP53I11 TRAM1 TRAM1L1 TRIM10 TRIM31 TRIM36 TRIM40 TRIM6 TRIM6-TRIM34 TRIM61 TRPM8 TSHR TSPAN1 TSPAN19 TSPYL5 TSSK6 TTLL6 TTYH3 TULP4 UBE2QL1 UNC45A UTRN UVSSA VAC14 VARS2 VAX2 VGLL4 VSTM4 WDTC1 WWOX XAF1 YWHAE ZBTB17 ZBTB8B ZC3H3 ZDHHC16 ZFHX3 ZFP42 ZFYVE21 ZHX3 ZIC1 ZIC4 ZNF154 ZNF382 ZNF385A ZNF418 ZNF423 ZNF438 ZNF469 ZNF529 ZNF559-ZNF177 ZNF681 ZNF771 ZNF784 ZNF804B ZNF814

Column: 13073_2015_258_MOESM10_ESM.xlsx-Table_S6-Unnamed_3
Genes (11): CLU DIP2C FBXW8 FRMD4A GAL3ST4 HLA-DQB1 HLA-DRB1 KLK7 MTCH2 RP1L1 TAP2
